Paper: PMC11595419
Gene lists read by software from the paper's tables and supplementary files (Rummagene). Names were converted to human gene symbols, whatever the organism studied; row order is not kept.

Column: life-14-01507.nxml-Table_1-Gene
Genes (6): MFN2, PINK1, SMN2, SMN1, MFN1, GAPDH
